Gene lists read by software from the paper's tables and supplementary files (Rummagene). Names were converted to human gene symbols, whatever the organism studied; row order is not kept.

Genes (21): NDRG1, SERPINE1, ANGPTL4, LMNA, ARNT, PLIN2, MXI1, PGK1, CA9, BNIP3L, ADM, PTPRB, LDHA, EPAS1, PIK3CA, EPO, USF1, SLC2A1, TWIST1, PLAC8, PBRM1
Column: oncsis201689x4.xlsx-Supp_Table1_QPCR_PRIMERS-Gene
Caption: Click here for additional data file

Paper: PMC5294252
